Paper: PMC4879558
Gene lists read by software from the paper's tables and supplementary files (Rummagene). Names were converted to human gene symbols, whatever the organism studied; row order is not kept.

Column: srep26387.nxml--Primer
Caption: based on the known mitogenomes of lepidopteran species (Beijing Sunbiotech Co., Ltd., Beijing, China) (**Table 4**)  List of primers used to amplify the mitogenome of Eligma narcissusF1R1F2R2F3R3F4R4F5R5F6R6F7R7F8R8F9R9
Genes (10): ATP5PF, F9, F8, F7, F2, F3, F5, CD1C, CD1D, CD1A
